Gene lists read by software from the paper's tables and supplementary files (Rummagene). Names were converted to human gene symbols, whatever the organism studied; row order is not kept.

Genes (7): CCR2, DMP1, IFT88, IL1B, PHEX, TNFRSF11B, TRPV4
Column: ziae098.nxml-Table_1-Gene

Paper: PMC11347883
